Paper: PMC8249861
Gene lists read by software from the paper's tables and supplementary files (Rummagene). Names were converted to human gene symbols, whatever the organism studied; row order is not kept.

Column: Table_1.XLSX-Sheet1-Gene_symbol
Caption: quantify each immune cell subtype, CIBERSORT uses gene expression signatures consistent with 547 genes (**Supplementary Table 1**)  Click here for additional data file
Genes (519): FPR3, CXCL10, ADGRE3, UPK3A, TMEM255A, TLR8, TNFAIP6, MGAM, CXCL3, CD180, HAL, FRMD4A, MMP9, S100A12, ELANE, MMP12, EPN2, VNN2, CD80, PCDHA5, FAM124B, SERGEF, CD70, SLC12A1, NPAS1, VPREB3, SLC2A6, PAQR5, SOCS1, MAP4K2, CCL17, SMPD3, HNMT, LTB, TRPM6, RCAN3, MS4A2, EGR2, PDCD1, FBXL8, TRAF4, BRAF, TEC, MMP25, PDE6C, CXCR1, CD244, NLRP3, IL4, NME8, HRH1, PLA2G7, DSC1, DUSP2, TNFRSF11A, TSHR, MAP3K13, SEPTIN5, EAF2, RUBCNL, CD8B, DENND5B, UGT2B17, RRP12, ADGRE1, GPR183, INKA2, IL18R1, GZMA, IFNA10, P2RY13, BCL7A, MAST1, SCN9A, MAP4K1, LCK, KLRB1, ARHGAP22, CAMP, SP140, ZBTB10, CD1D, IL12B, GRAP2, MAK, APOBEC3G, WNT5B, UGT1A8, PRG2, CA8, ZBP1, ACP5, EPHA1, GPC4, PRR5L, TREM1, CYP27B1, PLA1A, LEF1, NTN3, CD19, CLEC2D, IDO1, PPBP, RALGPS2, DEPDC5, MBL2, CTLA4, CD8A, ADGRE2, TNIP3, PRF1, NPIPB15, ZFP36L2, TBX21, ASGR1, HSPA6, FPR1, CDC25A, RADX, CLIC2, QPCT, AMPD1, IL18RAP, CDHR1, SEPTIN8, CD3G, IL17A, KIR2DS4, CXCR6, MS4A3, TNFRSF10C, S1PR5, RRP9, ZAP70, NPL, CST7, CXCL11, CD40, LIME1, AZU1, CPA3, IFI44L, ADAMTS3, ETV3, IFNG, CD6, GZMB, IGSF6, TNFSF14, BRSK2, PASK, IL7, UBASH3A, TCL1A, ADAMDEC1, RASSF4, FRMD8, ATP8B4, CD3E, CD3D, RASA3, CRTAM, MAP9, ST8SIA1, CMA1, CEACAM3, DHRS11, CCR7, GPR25, CXCL9, CD7, C5AR2, ADRB2, CSF1, ZNF165, CCL22, HLA-DQA1, MAN1A1, PKD2L2, CDK6, SELL, IRAG2, LTA, EBI3, CXCR5, MROH7, TXK, ALOX5, P2RX5, SLC7A10, IL5RA, LILRA4, CFP, GNLY, FLVCR2, MICAL3, RASGRP3, DGKA, TNFRSF17, MACF1, CD27, CHST15, BLK, RPL10L, ADAM28, PADI4, BCL2A1, TRAT1, KIR3DL2, MARCO, CCL14, CD33, CLEC7A, CD38, CD247, RASGRP2, ICA1, C5AR1, CD79B, FPR2, H2AC8, ADGRG3, TTC38, RNASE6, CHI3L1, NAALADL1, NFE2, ZNF222, RGS1, TGM5, TCF7, GFI1, PDK1, CD40LG, SIT1, ZBTB32, CCL20, KLRC3, FASLG, BCL11B, GNG7, ICOS, P2RY10, SKA1, NCF2, FAM174B, AQP9, IL26, LILRB2, FCGR3B, CCL19, SIGLEC1, PVRIG, WNT7A, BANK1, ZNF324, TMEM156, CRISP3, ST6GALNAC4, GGT5, CD5, CD69, CD68, ABCB9, HOXA1, NCR3, AIM2, CXCL5, HPSE, CEACAM8, ST3GAL6, SEC31B, HHEX, IL1B, MARCHF3, FRK, PTGDR, FOSB, STXBP6, CCL5, MEFV, CCL18, SAMSN1, SLC15A3, DACH1, MSC, BEND5, OSM, DHX58, CHST7, CD28, CCR5, VNN1, PTPRCAP, GPR65, FZD2, CCL4, IL4R, CD96, LTC4S, RIPOR2, HPGDS, HIC1, CTSW, PTPRG, HK3, RAB27B, IL2RB, ZNF286A, MXD1, SPIB, NTRK1, SLCO5A1, CCR10, P2RX1, GYPE, LAMP3, PGGHG, IL1A, NCOR2, EFNA5, IL5, CD4, EPB41, TOP6BL, BIRC3, GIPR, CEMP1, LY86, VILL, TREML2, CD209, SMPDL3B, KCNA3, IL2RA, GPR18, FCN1, RGS13, REN, HLA-DOB, COLQ, MS4A6A, TNFRSF4, CHI3L2, LY9, ANKRD55, KLRF1, BFSP1, CLC, CCR6, BMP2K, GZMK, IL12RB2, KLRK1, PLEKHF1, IL21, P2RY2, LILRA3, CD22, CCND2, PGLYRP1, CD1B, ZNF442, CD37, TRPM4, NR4A3, BPI, CCR3, CD300A, IRF8, FCRL2, GZMH, CSF3R, ASGR2, CD160, BST1, PIK3IP1, DAPK2, CTSG, MYB, TLR7, CCL23, KCNG2, PLEKHG3, CCDC102B, APOBEC3A, COL8A2, FCER2, CD86, IL3, RSAD2, TREM2, SLAMF8, NIPSNAP3B, KLRC4, CR2, LILRA2, PNOC, CCR2, IL33R, PSG2, FFAR2, ITK, CLEC4A, MANEA, RENBP, CCL1, LAIR2, KIRREL1, STEAP4, KIR2DL1, FLT3LG, CD79A, PBXIP1, MEP1A, TNFRSF13B, LST1, MAGEA11, KIR2DL4, SIK1, ORC1, MNDA, SLC12A8, IL9, GAL3ST4, MZB1, CMKLR2, STAP1, APOL6, NKG7, FCGR2B, CASP5, HDC, ABCB4, ANGPT4, LAG3, BACH2, PTGIR, DPP4, NOD2, GSTT1, KLRD1, NMBR, AIF1, FCMR, MS4A1, CD1E, GASK1B, PMCH, TLR2, CRYBB1, APOL3, SIRPG, RYR1, CD72, CCL13, IL7R, TYR, LHCGR, KYNU, SPAG4, GPR19, ACHE, PLCH2, GALR1, PAX7, PDCD1LG2, NOX3, TEP1, HTR2B, CYP27A1, FES, SH2D1A, CCL7, CCL8, CDA, BTNL8, SKAP1, CD1C, DEFA4, CREB5, BARX2, REPS2, CD1A, ARRB1, P2RY14, SLAMF1, LAT, SSX1, C1orf54, SPOCK2, FZD3, TPSAB1, FCER1A, CD2, ACAP1, CSF2, GPR171, KLRG1, RNASE2, ZNF135, PTGER2, CLEC10A, FOXP3, TRIB2, GZMM, C3AR1, PPFIBP1, CDH12, CXCR2, HCK, ETS1, DPEP2, BHLHE41, DCSTAMP, HESX1, ALOX15, CXCL13
